Paper: PMC11512015
Gene lists read by software from the paper's tables and supplementary files (Rummagene). Names were converted to human gene symbols, whatever the organism studied; row order is not kept.

Column: 41525_2024_429_MOESM1_ESM.pdf-7-Gene_Symbol
Genes (11): AMT ATP7B CPT2 GJB1 GRIN2A MECP2 MYRF NOTCH2NLC SERAC1 SLC19A3 UNC80
